Paper: PMC11601904
Gene lists read by software from the paper's tables and supplementary files (Rummagene). Names were converted to human gene symbols, whatever the organism studied; row order is not kept.

Column: jci-134-177242-s101.pdf-0-Marker
Genes (11): CCR4, CD14, CD19, CD27, CD4, CEACAM8, ICOS, IL7R, NDUFA13, PTPRC, TNFRSF4

Column: jci-134-177242-s101.pdf-0-Marker_1
Genes (11): B3GAT1, CCR7, CD38, CD44, CTLA4, CXCR3, CXCR4, CXCR5, FAS, NCAM1, TNFRSF9
